Gene lists read by software from the paper's tables and supplementary files (Rummagene). Names were converted to human gene symbols, whatever the organism studied; row order is not kept.

Genes (8): BCL3, NFKBIB, GAPDH, IKBKG, NFKBID, NFKBIZ, NFKBIE, NFKBIA
Column: animals-13-01057.nxml--Gene
Caption: Laboratories, Hercules, CA, USA. The primers for the target genes and glyceraldehyde-3-phosphate dehydrogenase (GAPDH) (**Table 1**)  Primers used for RT-qPCRBCL-3ReverseNFKBIANFKBIBNFKBIEIKBKGNFKBIZNFKBIDGAPDH

Paper: PMC10044098
